Paper: PMC2896697 (part 3 of 4)
Source: Rummagene, which extracts columns of genes from supplementary tables. Genes are given as human symbols even where the study used another organism, and not in the table's order.

Column: 425939.f1.xls-DOWN-hsa-mir-1180
Genes (9): BAD, FOXP4, IGDCC3, INPPL1, KANSL1, NRXN2, PLPPR2, SP1, VEGFB

Column: 425939.f1.xls-DOWN-hsa-mir-1259
Genes (141): ABCE1, ACAN, ADAMTS1, ADAMTS19, AGFG1, AKTIP, AMOT, ANKRD11, ANKRD13C, ARHGAP5, ATP7A, ATRNL1, AUTS2, BBX, BCL11A, BDNF, BEND4, BMP4, CA13, CA5B, CADM2, CASC3, CCND1, CD83, CELF6, CHD3, CPEB4, CRISPLD1, CTDSP1, DDX6, DLG3, DLX6, EBF1, EIF2AK4, EMP1, ETS1, FAM120A, FEM1C, FGF7, FGFR1, FLRT3, FNDC3A, FOXN3, FOXO3, FOXP2, GLIS3, GNG2, GPATCH8, GRHL1, HMGB1, HNRNPA0, HNRNPA3, HOXB3, IKZF2, IMPACT, IRX1, KAT6B, KCNT2, KDM1A, KLF11, KLF3, LAMC1, LENG1, LRIG3, LRRC2, MAF, MAML3, MAP3K20, MAST1, MATN3, MBNL2, MED1, MED13, MED13L, MEF2C, MEX3A, MIDEAS, MTMR3, MTMR6, MYLIP, MYO1E, NCKAP1, NFIB, NIPA1, NPR3, NR3C2, NREP, NUP43, PARG, PAX6, PCGF3, PCSK6, PDCD7, PKD2, PLSCR3, PPM1F, PPP1CB, PPP1R3A, PRDM16, PRDM8, PTBP2, PTCH1, PTEN, QRICH1, RAB1A, RARB, RBM39, RLIG1, RPS6KA3, RUNX2, SATB2, SENP1, SH2D3C, SH2D4B, SLC1A1, SLC39A10, SLC6A1, SLC9A2, SMAP1, SMC5, SMIM21, SNX9, SOCS4, SPOPL, STK39, SUN1, TAFA2, TET2, TIFAB, TMEM127, TPH2, TSHZ3, UQCC1, VAPA, XK, YWHAQ, ZFHX4, ZFPM2, ZFX, ZNF652, ZZZ3

Column: 425939.f1.xls-DOWN-hsa-mir-338
Genes (760): AAK1, ABCC5, ABL2, ABTB2, ACTR2, ACVR2A, ADAM17, ADAMTS18, ADAMTS3, ADAMTS6, ADGRA2, ADGRF5, ADGRL2, ADM, AEBP2, AFAP1, AGPAT5, AHCTF1, AHR, AKAP12, ALDH1A2, AMMECR1, AMMECR1L, AMOTL1, AMOTL2, ANKH, ANKRD10, ANKRD12, ANKS1B, ANOS1, ANP32E, AP1B1, AP3M1, APPL1, ARAP2, ARFGAP3, ARGLU1, ARHGAP20, ARHGAP21, ARHGAP32, ARHGAP35, ARHGAP5, ARHGEF10L, ARHGEF7, ARHGEF9, ARID2, ARID4B, ARID5B, ARIH1, ARK2N, ARL5A, ARL8A, ARMC8, ARNT, ARNT2, ARPC1B, ASAP2, ASTN1, ASXL1, ATG14, ATG9A, ATP10D, ATP11C, ATP2B1, ATP2C1, ATRN, ATRNL1, ATRX, ATXN1, ATXN10, ATXN7L1, ATXN7L3, AXIN2, AZI2, AZIN1, B3GALT6, B4GALT5, B4GALT7, BACH2, BAHCC1, BAMBI, BAZ1B, BAZ2B, BCAT1, BCL11A, BCL11B, BCL2L11, BCL2L15, BCL9, BCORL1, BDNF, BEX2, BICD2, BICRAL, BNC2, BNIP5, BPNT2, BPTF, BRF2, BRPF3, BTBD3, BTG3, C1orf21, C1orf52, CA2, CADM2, CALCB, CALM1, CALM3, CAMK2A, CAMK2G, CAMTA1, CAST, CBFB, CBX3, CCDC6, CCN2, CCNL2, CCNP, CCSAP, CD28, CD82, CD9, CDC40, CDC42BPA, CDK12, CDK17, CDK5R1, CDON, CDV3, CDYL2, CECR2, CELSR2, CEMIP, CEP20, CHL1, CHSY1, CHTOP, CIRBP, CIT, CLTC, CNOT6, CNOT6L, CNR1, CNTN4, COG2, COG3, COL4A5, COL5A1, CPEB2, CPEB3, CPEB4, CPLX2, CPNE3, CRAMP1, CREB3L1, CREBBP, CREBRF, CRIPTO, CRISPLD2, CSMD1, CSMD2, CSNK1G1, CTBP2, CTTN, CUL2, CUL3, CUL4A, CXCL12, CYP26B1, DAAM2, DAB2IP, DAGLA, DAZAP1, DCAF12, DCUN1D3, DCUN1D4, DDX3X, DDX46, DDX5, DES, DGKB, DGKG, DHX40, DICER1, DIPK1A, DLAT, DLC1, DLEU7, DLG2, DLL1, DLX6, DMD, DMTF1, DNAJC21, DNAJC6, DNM3, DOCK3, DUOX1, DYRK1A, DYRK4, EBF3, EDEM3, EEA1, EGR3, EIF4E3, ELAVL2, EML1, EN2, ENAH, ENPP1, EP300, EPAS1, ERO1A, ERRFI1, ESRP1, ESRRG, ESYT2, ETNK1, ETS1, ETS2, EYA1, EYA4, FAABTP, FAF2, FAM135B, FAM168A, FAM168B, FAM193A, FAM222A, FAM234B, FAM76B, FANCM, FAXC, FBXL16, FBXO11, FBXO30, FBXO33, FBXO45, FBXO8, FBXW7, FEM1C, FERMT2, FGD1, FGF9, FGFR2, FKBP1A, FMNL2, FNDC3B, FOXD1, FOXJ3, FOXN3, FOXO1, FRMD4A, FRMD4B, FRS2, FZD7, GABRB2, GABRG2, GATA2, GATA3, GATAD2B, GCNT2, GDI2, GFRA2, GLYR1, GNG12, GOLGA2, GOLM2, GOLT1B, GOSR1, GRB10, GRIA4, GRIN1, GRK3, GRM7, GRPEL2, GSE1, GTPBP2, GULP1, H3-3B, HAPSTR1, HCN1, HDAC4, HDAC9, HECTD4, HELZ, HHAT, HIC2, HIF1A, HIPK2, HMGB3, HMOX2, HNRNPD, HNRNPUL2, HORMAD1, HOXA10, HOXA3, HOXB2, HOXB3, HOXC8, HSPA12A, HSPA5, HTR2A, ID1, ID4, IGF1, IKZF1, IKZF4, IMPACT, ING5, INTS6, IPO9, IPPK, IREB2, IRF6, IRS2, ITCH, JAZF1, JMJD1C, JPT1, KAT2B, KATNBL1, KCNC1, KCNJ3, KCNMA1, KCNMB2, KCNN2, KCTD15, KCTD9, KDM4B, KDM5B, KDR, KIAA0408, KIAA1549L, KIF3A, KL, KLF11, KLF12, KLF13, KLF2, KLHL24, KMT2C, KRAS, KRT77, LARP4, LDB2, LFNG, LGALSL, LIMD2, LIMK2, LIN54, LMO3, LMO4, LRATD1, LRCH4, LRP1, LRP2, LRRC4, LRRC59, LRRC7, LRRCC1, LRRTM3, LUC7L2, LYPD6, MACF1, MACIR, MACROD2, MAF, MAFB, MAGI3, MAP3K20, MAPK1, MAPK8IP1, MARCKS, MBD5, MBNL1, MBNL2, MCF2L, MECOM, MECP2, MED13, MEF2D, MEGF9, MEIS1, MEIS2, MGAT4A, MIDEAS, MINAR1, MIPOL1, MN1, MNX1, MON2, MRPS25, MRTFB, MSL2, MSN, MSRB3, MTF1, MTMR12, MTMR6, MTPN, MTSS1, MTUS1, MYCN, MYT1L, N4BP2L1, NAA25, NAB1, NBEA, NCK2, NCOA1, NCOA3, NDFIP1, NEGR1, NETO1, NF1, NFKB1, NHS, NIBAN2, NIPBL, NLGN2, NNAT, NNT, NOL4, NONO, NOTUM, NOVA1, NPAS4, NPAT, NPTX1, NR1D1, NR4A3, NR5A2, NRP1, NSD2, NSF, NSMCE4A, NTF3, NTN1, NTPCR, NTRK3, NUDT15, NUDT4, NUFIP2, NUP153, NXPH1, OAZ1, OCIAD1, ONECUT2, OSBPL3, OSBPL8, OSM, OTX2, OXR1, PABIR2, PAFAH1B1, PAIP2, PAK4, PAN3, PANK1, PAPPA, PATL1, PBX3, PCDH17, PCGF5, PCLO, PCNX1, PDE4B, PDGFA, PDGFB, PDGFRA, PDIA6, PDIK1L, PDPK1, PEAK1, PFDN4, PHACTR4, PHC3, PHF20L1, PHLPP1, PI4K2B, PICALM, PIK3C3, PIK3CD, PIP4K2B, PIP5KL1, PJA2, PKN2, PKNOX1, PLA2G3, PLAGL2, PLD3, PLEKHA5, PLXNA2, PLXNB3, PNRC1, POGLUT3, POU4F1, PPARGC1A, PPFIA1, PPIP5K1, PPM1B, PPP1CB, PPP1R1A, PPP1R21, PPP1R3F, PPP2R5A, PPP2R5C, PPP3CA, PPP4R1, PPP6R3, PRDM10, PRDM15, PRP4K, PRRC2C, PSD3, PTAR1, PTCH1, PTCHD1, PTP4A1, PTPN11, PTPN21, PTPN9, PTPRB, PTPRD, PTPRM, PUM1, PVALB, PYGB, QKI, QSER1, R3HDM2, RAB14, RAB1A, RAB22A, RAB28, RAB6B, RALGAPB, RAP2C, RAPGEF5, RAPH1, RB1CC1, RBBP5, RBFOX1, RBFOX2, RBM27, RBM33, RBMS3, RBX1, RCSD1, RFX1, RGMB, RGS7, RGS7BP, RHEB, RIC8B, RICTOR, RING1, RLF, RND3, RNF114, RNF138, RNF139, RNF144A, RNF180, RNF44, ROR2, RORB, RPF1, RPRD1A, RPS6KA3, RRM1, RSBN1, RSPH3, RUNX2, RUNX3, RUSC2, SAFB, SALL1, SATB2, SCAMP1, SEC24A, SELENOI, SEMA6A, SENP7, SEPHS1, SERTAD2, SETD1A, SF3A3, SGIP1, SGK3, SH2D1A, SH3PXD2A, SHANK2, SIRT1, SKP1, SLC23A2, SLC25A12, SLC30A7, SLC35F1, SLC35F5, SLC35G1, SLC40A1, SLC6A1, SLC6A17, SLF1, SLIT2, SLIT3, SMARCA2, SMPD3, SNAP29, SNRK, SNX18, SNX30, SNX6, SOS2, SOX4, SP2, SP3, SP6, SPAST, SPOP, SPRY1, SPRY2, SPRY4, SPTBN1, SPTSSA, SRC, SRCIN1, SRGAP2, SRGAP3, SRSF10, SRSF2, SRSF8, SS18, SS18L1, SSX2IP, ST8SIA3, STAG2, STARD13, SUB1, SULT4A1, SYN2, SYNJ1, SYPL1, SYT1, SYVN1, TAF4, TAF6, TANC1, TANC2, TAOK3, TARDBP, TASOR, TBC1D12, TBC1D8, TBK1, TBR1, TBX18, TBX2, TCERG1L, TCF12, TEAD1, TEC, TENM1, TENT4B, TERF2, TET3, TFEC, TGFBR1, TGOLN2, THRB, TIA1, TIMP2, TIMP3, TLK1, TMEM170B, TMEM229B, TMEM242, TMTC1, TNFRSF1B, TNPO1, TNRC6B, TOB1, TPRG1, TRAF3, TRIM33, TRPC1, TRPS1, TSC22D2, TSHZ1, TSHZ3, TSPAN7, TSPYL1, TSPYL4, TSPYL5, TTC33, TTC39B, TVP23B, U2SURP, UBASH3B, UBE2G1, UBE2L3, UBE2Q1, UBFD1, UBL3, UHRF2, UPK1B, USP15, USP25, USP7, UST, VAMP2, VAPB, VEGFC, VGLL4, VPS4B, VSIR, WAPL, WASF1, WDFY3, WDR33, WDR47, WIF1, WNK1, WNK4, WWC3, YAF2, YBX3, YES1, YRDC, YWHAG, YY1, ZBTB10, ZBTB18, ZBTB39, ZBTB44, ZBTB7B, ZCCHC24, ZDHHC18, ZDHHC21, ZFAND3, ZFAND5, ZFHX4, ZFPM2, ZFX, ZMYM3, ZNF148, ZNF236, ZNF292, ZNF362, ZNF507, ZNF607, ZNF609, ZNF706, ZNF770, ZNF830, ZNF831, ZZEF1

Column: 425939.f1.xls-DOWN-hsa-mir-30a
Genes (1053): ABCC9, ABCD2, ABHD2, ABI3BP, ABL1, ABL2, ACAP2, ACTC1, ACTN1, ACTR1A, ACVR1, ADAM11, ADAM19, ADAM22, ADAM9, ADAMTS14, ADAMTS3, ADAMTS5, ADAMTS6, ADAMTS9, ADGRA2, ADGRA3, ADGRL3, ADO, ADRA1D, ADRA2A, ADRA2B, ADRB1, ADRB2, AFAP1L2, AFF3, AFF4, AGO1, AGO3, AHNAK, AKAP10, ALG9, ALPK3, AMER1, AMOTL1, AMOTL2, ANKHD1, ANKRD17, ANO4, AP1B1, AP2A1, AP3M1, AP3S1, AP4E1, AR, ARAP2, ARHGAP26, ARHGEF3, ARHGEF6, ARID3A, ARID4A, ARID4B, ARID5B, ARK2C, ARL10, ARL15, ARL4A, ARL4C, ARL6IP6, ARMH3, ASB3, ATAD2B, ATF1, ATG5, ATOSA, ATP2B1, ATP2B2, ATP8A1, ATP8B1, ATP8B2, ATRN, ATRNL1, ATXN1, AUNIP, AVEN, AVL9, AZIN1, B3GAT1, B3GNT5, B4GALT5, B4GALT6, BACH1, BACH2, BAHD1, BAZ2B, BCL11A, BCL11B, BCL2, BCL2L11, BCL6, BCL9, BCLAF1, BCOR, BDNF, BDP1, BECN1, BEND3, BEND4, BIRC6, BLTP3A, BNC1, BNC2, BNIP3L, BRD1, BRD10, BRWD1, BSN, BTBD10, BTBD7, C1orf174, C21orf91, C9orf72, CACHD1, CACNA1C, CACNB2, CALB2, CALCR, CALD1, CALU, CAMK2D, CAMK2N1, CAMK4, CAMKK2, CAMTA1, CAPN5, CAPZA1, CARF, CARS1, CASP3, CAT, CBFB, CBLB, CBX2, CBX3, CCDC117, CCDC120, CCDC178, CCDC43, CCDC6, CCDC97, CCNE2, CCNJL, CCNK, CCNT2, CCPG1, CD2AP, CDC37L1, CDC7, CDCA7, CDH13, CDK12, CEACAM1, CECR2, CELF3, CELSR3, CEP170, CEP350, CEP41, CEP44, CEP76, CERS6, CFL2, CHD1, CHD5, CHD7, CHFR, CHIC1, CHKA, CHL1, CHMP2B, CHST1, CHST2, CILK1, CLCC1, CLCF1, CLN8, CLOCK, CLRN1, CMTM4, CNGB3, CNOT6, CNTN4, COL13A1, COL9A3, COPS7B, CPEB2, CPEB3, CPEB4, CPNE8, CPSF6, CRACD, CRACDL, CRKL, CSAD, CSNK1A1, CSNK1G1, CTDSPL2, CTHRC1, CUL2, CYB561, CYP24A1, CYRIA, CYYR1, DACT1, DAGLA, DBF4, DCAF5, DCP1A, DCP2, DCTN4, DCUN1D3, DCX, DDAH1, DDIT4, DDX46, DENND11, DENND1B, DESI2, DEXI, DGKD, DGKZ, DHX40, DIO2, DIP2B, DLG2, DLG5, DLGAP2, DLGAP4, DLL4, DMD, DNAJC13, DNMT3A, DOC2A, DOCK7, DOLPP1, DORIP1, DPY19L1, DPY19L3, DPYSL2, DSEL, DSTYK, E2F3, E2F7, EAF1, EBF3, EDC3, EDEM3, EDNRA, EEA1, EED, EFNA3, EFR3A, EIF5A2, ELAVL3, ELFN2, ELL, ELL2, ELMO1, ELMOD2, ELOVL5, EML1, EML4, ENAH, EOGT, EPB41, EPB41L5, EPC2, EPDR1, EPG5, EPHB2, EPN2, ERG, ERICH3, ERLIN1, ERMAP, ERRFI1, ESCO1, ESPN, ESRRG, EVI5, EXTL2, EYA2, FAF2, FAHD1, FAM110B, FAM131B, FAM133A, FAM13A, FAM13C, FAM199X, FAM43A, FAM81A, FAM91A1, FANCF, FAP, FBXL17, FBXL20, FBXO34, FBXO45, FGD6, FHIP2A, FIGN, FKBP3, FLVCR2, FNDC3A, FNDC3B, FNIP2, FOXD1, FOXG1, FOXO3, FOXP4, FRMD4A, FRMPD1, FRS2, FRZB, FUCA1, FUT4, FXR1, GABRB1, GALNT1, GALNT2, GALNT3, GALNT7, GALR1, GAN, GARRE1, GATM, GCLC, GCNT2, GDA, GFPT2, GID4, GIGYF1, GIGYF2, GJA1, GLCCI1, GLCE, GLDC, GLI2, GLUD1, GLUD2, GMEB2, GNA13, GNAI2, GNG10, GNPDA1, GOLGA1, GOLGA4, GOLGA8A, GOT2, GPT2, GRAMD2A, GRB10, GRHL1, GRHL2, GRIA2, GRK6, GRM3, GRM5, GSKIP, GTF2H1, GXYLT1, GZF1, HDAC5, HDAC9, HECW1, HELZ, HEPHL1, HERC3, HIC2, HIPK1, HIPK2, HIVEP1, HLF, HLX, HMGB3, HNF4G, HNRNPA3, HOXA1, HOXA11, HOXB8, HSPA5, HTRA3, IDH1, IER5, IFNAR2, IFNLR1, IGF1, IGF1R, IGF2R, IKZF2, IL1A, IL1RAPL2, IL2RA, INSIG2, INTS2, IP6K3, IRF4, IRS1, IRS2, IRX4, ITGA4, ITGA5, ITGA6, ITGB3, ITPK1, ITSN1, JADE3, JAG2, JAK1, JAKMIP2, JARID2, JDP2, JOSD1, JPH4, KATNBL1, KCNJ12, KCNJ3, KCNMB2, KCTD3, KCTD5, KCTD7, KDM3A, KHNYN, KIAA0408, KIAA1549, KIF16B, KIF21B, KIF3A, KIF3C, KLF10, KLF11, KLF12, KLF13, KLF9, KLHL20, KLHL28, KMT2A, KMT2C, KPNA3, KPNA6, KRAS, KREMEN1, KSR1, KXD1, LARGE1, LARP1, LARP4, LATS2, LCLAT1, LCORL, LCP1, LDLR, LEPR, LGI1, LHFPL2, LHX8, LIFR, LIMCH1, LIN28A, LIN28B, LIN7C, LMBR1, LMBR1L, LMLN, LPGAT1, LPP, LRCH2, LRFN2, LRP6, LRRC17, LRRC58, LRRC8D, LSM14B, LYN, LYSMD3, LYST, MAB21L1, MAF, MAFG, MAGI2, MAGI3, MAML1, MAN1A2, MAN1B1, MAP3K12, MAP3K5, MAP4K4, MAP6, MARCKS, MARK1, MAST3, MAT2A, MBD6, MBNL1, MBNL2, MBNL3, MBOAT1, MCF2L, ME1, MECP2, MEF2D, MEGF9, MEIS2, METAP2, MEX3B, MEX3D, MFAP3L, MFHAS1, MFSD11, MIA3, MIB1, MICAL1, MIDEAS, MIER2, MIER3, MIGA2, MIMS2, MINAR1, MKRN3, MLXIP, MMD, MNT, MOV10, MRTFB, MSI2, MTA1, MTDH, MTTP, MTX3, MXRA5, MYBL2, MYH10, MYH11, MYO5A, MZT1, NAA25, NAALADL2, NADK, NAGPA, NALF1, NAP1L3, NAV1, NAV3, NCALD, NCAM1, NCK2, NCOA3, NCS1, NDEL1, NECAP1, NEDD4, NEDD4L, NEFL, NEFM, NEGR1, NEK4, NEUROD1, NF1, NFAT5, NFIB, NFYB, NHLH2, NHS, NHSL3, NID1, NKAIN2, NKTR, NKX2-2, NLK, NOTCH1, NOVA1, NR2F2, NR3C1, NR3C2, NR4A2, NR5A2, NRBF2, NREP, NRIP1, NRK, NRXN3, NSG1, NT5E, NTNG1, NUAK1, NUFIP2, NUS1, OMG, ONECUT2, ORC2, OSTM1, OTUD4, OTUD6B, OVOL1, OVOL2, OXR1, P4HA1, P4HA2, PAAF1, PAG1, PALM2AKAP2, PAPOLA, PAPOLB, PARP16, PAWR, PAXBP1, PBRM1, PCDH10, PCDH17, PCDH19, PCDH20, PCGF3, PCGF5, PDCD10, PDCL, PDE4D, PDE5A, PDGFRB, PDP2, PDSS1, PDSS2, PEAK1, PELI1, PER2, PER3, PFN2, PGCKA1, PGGT1B, PGM1, PGM2L1, PGM3, PHACTR2, PHC3, PHETA1, PHF13, PHTF2, PI4K2B, PICALM, PIGA, PIK3CD, PIK3R2, PIP4K2A, PIP4K2B, PITPNM2, PITX1, PKNOX2, PLAGL2, PLCG1, PLEKHA7, PLEKHO2, PLPP5, PLPPR4, PLS1, PLXNA1, PLXNA2, PNKD, PNN, POGLUT1, POLR1D, POLR3G, PON2, PPARGC1A, PPARGC1B, PPID, PPIP5K2, PPP1R12A, PPP1R14C, PPP1R18, PPP1R2, PPP1R9A, PPP3CA, PPP3CB, PPP3R1, PPTC7, PRDM1, PRICKLE1, PRKAR1A, PROM1, PROSER1, PRPF40A, PRRG1, PRRT2, PRUNE2, PSD3, PSMD7, PSMD9, PSME3, PTBP3, PTGFRN, PTP4A1, PTPDC1, PTPN13, PTPN21, PTPRK, PXK, QKI, R3HDM1, RAB15, RAB22A, RAB23, RAB32, RAB38, RAB39B, RAB4B, RAB7A, RAB8A, RABL6, RAD23B, RAI14, RALGAPB, RALGDS, RALGPS1, RANBP10, RAP1B, RAP2B, RAP2C, RAPGEF2, RAPGEF4, RAPGEF6, RAPH1, RARB, RARG, RASA1, RASD1, RASGEF1A, RASL12, RASSF4, RAVER2, RBFOX1, RBM12, RBM15B, RCBTB1, RCOR1, REEP1, REEP3, RELL1, REV1, RFFL, RFX2, RFX6, RFX7, RGL1, RGS2, RGS6, RHEBL1, RHOB, RIMBP2, RIOK3, RNF122, RNF169, RNF220, RNF44, RNMT, RPRD1A, RPS6KA2, RRAD, RTCB, RTKN2, RTN4R, RUBCNL, RUNX1, RUNX2, S100PBP, SACK1F, SACS, SAMTOR, SAP30BP, SATB1, SBF1, SBK1, SCAMP1, SCARA5, SCN1A, SCN2A, SCN3A, SCN8A, SCN9A, SCYL3, SDAD1, SEC14L2, SEC23A, SEC23IP, SEC24A, SEMA3A, SEMA6B, SEMA6D, SENP5, SERPINE1, SETD3, SETD5, SETD7, SFXN1, SGCB, SGK3, SH2B3, SH3PXD2A, SH3RF1, SHOC2, SIDT2, SIRT1, SIX4, SLC12A6, SLC16A14, SLC1A2, SLC22A23, SLC22A5, SLC25A34, SLC25A36, SLC30A4, SLC35A5, SLC35B4, SLC35D3, SLC35F1, SLC35F4, SLC36A1, SLC38A2, SLC38A7, SLC39A11, SLC41A2, SLC4A7, SLC5A11, SLC5A3, SLC6A3, SLC6A6, SLC6A9, SLC7A10, SLC7A11, SLC7A6, SLC9A4, SLC9A8, SMAD1, SMAD2, SMAP1, SMARCA5, SMARCD2, SNAI1, SNAPIN, SNTB2, SNX1, SNX10, SNX16, SNX18, SNX27, SNX29, SNX30, SNX33, SNX6, SOBP, SOCS1, SOCS3, SOCS6, SORCS3, SOS1, SOX11, SOX12, SOX13, SOX4, SOX9, SP4, SPAST, SPEN, SPHKAP, SPTLC2, SRGAP3, SRSF7, SSBP2, SSH2, SSR3, SSX2IP, ST8SIA4, STAC, STAG2, STARD3, STC1, STIM2, STK35, STK39, STOML1, STOX2, STRIP1, STX17, STX2, STX6, STXBP1, SUPT3H, SURF4, SUSD6, SUV39H2, SYN2, SYNGR3, SYPL1, TAB3, TACC1, TAF4B, TANK, TAOK1, TASP1, TBC1D10B, TBC1D15, TBC1D2B, TBL1X, TBPL1, TCIM, TCP11L1, TDG, TEAD1, TENT4B, TENT5A, TENT5C, TET1, TET3, TFDP1, THAP12, THBS2, TIA1, TIMP2, TIMP3, TLL2, TMCC1, TMEFF1, TMEM106B, TMEM121, TMEM121B, TMEM170B, TMEM181, TMEM192, TMEM87A, TMOD2, TNKS, TNPO1, TNRC6A, TNRC6B, TNXB, TOGARAM1, TP53INP1, TPRG1L, TRAM2, TRAPPC14, TRDN, TRIM9, TRPM7, TRPS1, TSC1, TSPAN2, TSPAN33, TTBK1, TTC39A, TTC8, TTLL7, TUBGCP3, TULP4, TUSC3, TWF1, TXNDC5, UBAC1, UBE2D2, UBE2D3, UBE2G1, UBE2I, UBE2J1, UBE2K, UBE2O, UBE2R2, UBE2V2, UBE3C, UBN1, UCP3, UNC5C, UNC5D, UNKL, USP15, USP22, USP37, USP45, USP47, USP48, UST, VAMP3, VANGL1, VAPA, VASH1, VAT1, VAV2, VAV3, VCF1, VIP, VKORC1L1, VOPP1, VPS13C, VPS26B, WASHC4, WBP1L, WDR1, WDR26, WDR44, WDR7, WDR82, WIPF1, WWP1, XPO1, XPR1, YAF2, YES1, YOD1, YPEL2, YTHDC1, YTHDF3, YWHAZ, ZBED4, ZBTB11, ZBTB18, ZBTB34, ZBTB39, ZBTB40, ZBTB41, ZBTB44, ZBTB6, ZBTB7A, ZCCHC10, ZCCHC14, ZCCHC2, ZCCHC24, ZCCHC4, ZDHHC17, ZDHHC21, ZEB2, ZFAND5, ZFC3H1, ZFYVE26, ZMYND8, ZNF148, ZNF200, ZNF280B, ZNF382, ZNF507, ZNF518A, ZNF521, ZNF608, ZNF644, ZNF706, ZNF711, ZNF746, ZNF770, ZNRF1, ZPBP2, ZSCAN22, ZSCAN29

Column: 425939.f1.xls-DOWN-hsa-mir-19
Genes (914): AAK1, ABCA1, ABHD17C, ABHD5, ABR, ACADSB, ACBD5, ACSL1, ACSL3, ACSL4, ADAM12, ADAMTS17, ADAMTS18, ADAMTSL3, ADCY1, ADCY7, ADCY9, ADGRL2, ADIPOR2, ADNP, ADRB1, ADSS2, AFF1, AFTPH, AGO1, AGPAT5, AKAP1, ALG2, ALPK2, AMMECR1L, ANKIB1, ANKRD12, ANKRD13C, ANKRD34A, ANO1, ANTXR1, ANXA7, APAF1, APOLD1, APPL1, ARAP2, ARC, ARFGEF1, ARFGEF3, ARFIP1, ARHGAP1, ARHGAP11A, ARHGAP12, ARHGAP5, ARHGEF12, ARHGEF26, ARIH2, ARL8A, ARMC8, ARPP19, ARRDC3, ARRDC4, ASAP2, ASB7, ASCL1, ASIC4, ASXL2, ATG14, ATG16L1, ATL2, ATP10A, ATP11A, ATP1A2, ATP2B2, ATP2C1, ATP6V1B2, ATRX, ATXN1, ATXN7L1, B3GALNT2, B4GALT2, B4GALT5, BACE1, BAG5, BAMBI, BCL2L11, BCL3, BCL7A, BEND3, BEND4, BLCAP, BMP3, BMPER, BMPR2, BNC2, BNIP5, BPTF, BRD10, BRWD1, BSN, BTBD7, BTF3L4, C2CD5, C2orf42, C3orf70, CACNA1C, CACUL1, CALD1, CALM1, CAMTA1, CAND1, CAPRIN1, CAPRIN2, CARD10, CARMIL1, CAST, CASZ1, CBFA2T2, CBFB, CBLN2, CBX1, CBX7, CC2D1A, CCDC126, CCDC6, CCDC88A, CCER1, CCM2, CCN2, CCND1, CCND2, CCNL1, CCPG1, CCSER2, CD164, CDC42BPA, CDK19, CELSR1, CEP170, CEP350, CEP55, CGN, CHD2, CHD5, CHIC1, CHST1, CHST15, CIT, CLCN6, CLIP1, CLIP4, CLOCK, CLTC, CNGA3, CNOT6, CNOT6L, CNOT7, CNR1, CNTFR, COL19A1, COQ10B, CPD, CPEB1, CPEB3, CPEB4, CR2, CRACD, CREB5, CREBL2, CREBRF, CREBZF, CRMP1, CS, CSMD1, CSNK1G1, CSPP1, CTDSPL2, CUL5, CUX1, CXCL12, CYLD, DAAM1, DAG1, DBN1, DCAF8, DCBLD2, DCP2, DCUN1D1, DCUN1D3, DDX3X, DDX3Y, DDX6, DENND1A, DENND4C, DENND6A, DESI2, DHRS3, DHX40, DICER1, DIP2A, DIPK1A, DKK3, DLC1, DLG5, DLX1, DLX3, DMXL2, DNAAF9, DNAI1, DNAJA2, DNAJB1, DNAJC16, DNAL1, DOCK10, DOCK3, DOCK4, DOCK5, DPYSL5, DSCAM, DSEL, DTNA, DYNC1LI2, E2F8, EDARADD, EDNRB, EEA1, EEIG1, EFNB2, EFR3A, EGR3, EHBP1, EIF4A2, EIF4G2, ELAVL1, ELAVL2, ELK3, ELL2, ELMOD2, ELOVL5, EMC7, ENC1, ENPP4, ENPP5, EOGT, EPC2, EPG5, EPHB3, EPHX4, EPN2, EPS15, ERBB3, ERBB4, EREG, ESR1, ESRP2, ESYT1, ETNK1, ETV1, ETV5, EVI5, EVI5L, EXOC5, F3, FAM114A1, FAM168A, FAM20B, FAM43A, FAM76B, FASTK, FAT3, FBXO28, FBXO48, FBXO8, FBXW11, FGF6, FHIP1A, FIBIN, FIGNL2, FKBP15, FLNC, FNDC3A, FNDC3B, FOSL1, FOXF2, FOXP1, FOXP2, FRAS1, FRMD6, FRMPD2, FRS2, FURIN, FUT4, FUT9, FXR1, FZD6, G2E3, G3BP2, GABRB2, GALNT1, GAREM1, GARRE1, GATAD2B, GCC2, GDA, GET3, GFPT1, GIGYF1, GIT2, GJA1, GLIS2, GMFB, GOLGA6A, GOLGA6B, GOLGA8A, GOLGA8B, GOLGA8G, GPR137B, GRB10, GRIN2A, GRK6, GRSF1, GSC, GSKIP, GULP1, HBP1, HDAC4, HDAC7, HDLBP, HECTD3, HECW2, HEG1, HIC1, HIP1, HIPK1, HIPK2, HIPK3, HLF, HNRNPD, HNRNPF, HNRNPU, HNRNPUL1, HOXA9, HOXD1, HPRT1, HS2ST1, ICA1L, ID2, IGF1, IGF2R, IGFBP3, IGSF3, IL1R1, IMPDH1, INHBB, INO80, INSIG1, INSIG2, INSYN2A, IREB2, IRX4, ITCH, ITGA11, ITGA2, ITGA6, ITGB3, ITGB8, ITPKB, ITSN1, IVNS1ABP, JADE1, JAKMIP1, JARID2, JAZF1, JCAD, KATNAL1, KBTBD8, KCNA4, KCNC4, KCNJ2, KDM2A, KDM6A, KHDC4, KIAA1217, KIAA2013, KICS2, KIF13A, KIF13B, KIF1B, KIF3A, KIT, KLF10, KLF12, KLF13, KLHL17, KLHL20, KLHL28, KLHL3, KLHL42, KPNA3, KPNA4, KPNA6, KRAS, L3MBTL3, LBH, LCLAT1, LDAF1, LDLR, LGALSL, LIMCH1, LIMD2, LIN54, LIN9, LLGL2, LMBR1, LNPEP, LONRF1, LPGAT1, LPP, LRCH2, LRIG1, LRIG3, LRP12, LRP2, LRRK1, LRRK2, LRRTM2, LSM12, LUZP1, LY75, MACF1, MACIR, MAGI2, MAML1, MAP1B, MAP2K3, MAP3K12, MAP3K14, MAP3K20, MAP4K3, MAPK1, MAPK14, MAPK6, MB21D2, MBD4, MBD6, MBNL1, MBNL2, MDFIC, MDM4, MECOM, MECP2, MED12L, MED13, MED13L, MED26, MEF2A, MEF2D, MEMO1, MEX3A, MFAP3L, MIB1, MICAL2, MICAL3, MID1, MID1IP1, MIER1, MINK1, MIPOL1, MKRN1, MLEC, MLLT6, MMGT1, MN1, MOB1B, MON2, MPHOSPH9, MPPED2, MPRIP, MRPL17, MRTFB, MSMO1, MTMR10, MTMR12, MTMR6, MTNAP1, MTUS1, MXD1, MYBL1, MYCL, MYCN, MYLIP, MYT1L, NAALADL2, NACC1, NAPB, NAV3, NBEA, NBEAL2, NCALD, NCKAP5, NCKIPSD, NDFIP2, NEUROD1, NEUROG1, NFIB, NHS, NIPA1, NLK, NME7, NMT2, NOCT, NOL4, NPAS2, NPEPL1, NPTN, NR3C2, NRARP, NRBP1, NRK, NTRK2, NUAK1, NUDT13, NUFIP2, NUS1, OCRL, OTUD7B, PACS1, PAK6, PARM1, PATL1, PCDH10, PCDHA1, PCDHA10, PCDHA11, PCDHA12, PCDHA13, PCDHA2, PCDHA3, PCDHA4, PCDHA5, PCDHA6, PCDHA7, PCDHA8, PCDHAC1, PCDHAC2, PCGF5, PCLAF, PDE4A, PDE5A, PDE7B, PDIK1L, PEA15, PEX5L, PFKFB3, PGM2L1, PHAF1, PHAX, PHF12, PHF13, PHF14, PHF20, PHLDA1, PHLDA3, PHLPP2, PHTF2, PI15, PIK3C2A, PIK3R3, PIKFYVE, PITPNM2, PITX1, PKHD1, PKNOX1, PLA2G10, PLAA, PLAG1, PLCL1, PLCL2, PLEKHA7, PLXNA4, PLXNC1, PMEPA1, PNRC1, PON2, POU3F2, POU4F1, PPARA, PPP1R12A, PPP1R15B, PPP2R5E, PPP6R1, PPP6R2, PPTC7, PRC1, PRICKLE2, PRKAA1, PRKAA2, PRKACB, PRKX, PRRT3, PRUNE2, PSAP, PSD, PTEN, PTGES3, PTK2B, PTP4A1, PTPA, PTPN21, PTPRD, PTPRG, PXDN, QKI, R3HDM2, RAB13, RAB18, RAB21, RAB2B, RAB33B, RAB34, RAB5B, RAB8B, RABGAP1, RACGAP1, RAD23B, RAF1, RALGPS1, RAP1A, RAP1B, RAP2B, RAP2C, RAPGEF2, RAPGEF4, RAPGEF6, RAPGEFL1, RAPH1, RASGEF1A, RBBP8, RBFOX2, RBMS1, RBMS3, RCOR3, REEP1, REEP3, RELCH, RFX1, RFX4, RGL1, RGMB, RHEBL1, RHOB, RICTOR, RIMKLA, RIN2, RNF11, RNF111, RNF145, RNF167, RNF19A, RNF2, RNF216, RNF38, RNF44, ROBO2, RPS6KA2, RTN1, RTN4RL1, RUNX3, S100PBP, S1PR1, S1PR2, SACK1D, SACK1F, SAMTOR, SAR1A, SATB1, SBF2, SCML2, SCN1B, SCN4B, SDC1, SEC22A, SEC22B, SEC61A2, SEC63, SEL1L, SEMA4C, SEMA6B, SEMA6D, SERINC3, SGCB, SGK1, SH3D19, SH3RF3, SHCBP1, SHTN1, SIN3B, SIX4, SKIDA1, SLC11A2, SLC22A3, SLC24A3, SLC24A4, SLC25A12, SLC25A34, SLC25A6, SLC26A4, SLC26A7, SLC2A4RG, SLC30A7, SLC31A2, SLC35F1, SLC37A1, SLC5A7, SLC6A6, SLC6A8, SLC8A1, SLC9A1, SLC9A2, SLC9A6, SLF2, SLIT1, SLMAP, SMAD4, SMAD5, SMARCA2, SMARCD2, SMCR8, SMOC1, SMOC2, SMURF1, SNIP1, SNPH, SNX17, SNX18, SNX27, SOCS1, SOCS3, SOCS5, SOCS6, SOX12, SOX4, SOX5, SOX6, SPART, SPATA2, SPEN, SPHK2, SPIRE1, SPOCK1, SPRED2, SPRY3, SPRYD3, SPTSSA, SPTY2D1, SRGAP3, SRSF6, ST3GAL5, ST7, ST8SIA4, STAM2, STAT2, STK35, STK38, STK39, STX12, SULF1, SUN1, SUZ12, SV2A, SYBU, SYN1, SYNM, SYT1, SYT11, SYT6, TACC1, TAF4, TBC1D12, TBC1D25, TBC1D8, TBK1, TBR1, TCIM, TENT5A, TENT5B, TENT5C, TESK2, TET3, TGFBR2, TGIF1, TGM2, TGM3, TGOLN2, THBS1, THRB, THSD7A, TIA1, TIAM1, TLN2, TMBIM6, TMEM167B, TMEM196, TMEM25, TMEM250, TMEM45A, TMEM47, TMEM63B, TNF, TNFAIP3, TNFRSF12A, TNFRSF1B, TNIP1, TNKS, TNPO2, TNRC6A, TNRC6B, TOM1L1, TOR1B, TP53INP1, TP63, TPRG1L, TRAK2, TRIM2, TRIM33, TRIM37, TRPM6, TRPS1, TSC1, TSHZ3, TSPOAP1, TTC9, TUB, TXLNA, TXLNG, UBE2A, UBFD1, UBL3, UBN1, UCP3, UHMK1, UNC13A, USP12, USP24, USP33, USP37, USP6, USP8, UTY, VAMP1, VAMP3, VANGL1, VAPA, VAV2, VCF1, VCPIP1, VGLL4, VPS13D, VPS37A, VPS37B, VPS4B, VSTM2L, VTI1A, WAC, WBP1L, WBP2, WDFY2, WDFY3, WDR1, WDR20, WDR26, WDR44, WDR45B, WNK1, WNT1, WNT10A, WNT3, WNT7B, WRNIP1, WWP1, XYLT1, YAF2, YES1, YTHDC1, YTHDF2, ZBTB10, ZBTB11, ZBTB14, ZBTB18, ZBTB4, ZBTB47, ZBTB7B, ZC3HAV1L, ZDHHC18, ZDHHC23, ZDHHC7, ZER1, ZFAND5, ZFP91, ZFPM2, ZFYVE26, ZFYVE9, ZHX3, ZMYND11, ZNF217, ZNF3, ZNF445, ZNF516, ZNF518A, ZNF521, ZNF609, ZNF654, ZNF704, ZNF711, ZNF831, ZNRF3, ZPLD1, ZRANB2, ZYG11B

Column: 425939.f1.xls-DOWN-hsa-mir-545
Genes (524): AAK1, ABI2, ACADSB, ACTG1, ACVR2A, ACVR2B, ADAMTS16, ADAMTS5, ADGRL1, ADIPOR1, AFF2, AGO1, AKIRIN2, AMER1, AMFR, AMOTL1, AMOTL2, ANK2, ANK3, ANKRD11, ANKRD50, ANKRD55, AP1S3, AP3M2, AP3S2, APPL1, ARB2A, ARF5, ARGLU1, ARHGAP19, ARHGAP24, ARID2, ARID3B, ARL3, ARMCX3, ARMH3, ARNT, ARPC1B, ATF7IP2, ATG14, ATG2B, ATOSB, ATP2A2, ATXN7L1, AUTS2, BANP, BARX2, BCAT1, BCL2L15, BCL2L2, BCL6B, BET1L, BHLHE41, BICD2, BMP6, BMPR2, BNC2, BRCA1, BRINP3, C2orf42, C6orf120, CACNA1C, CACNA1E, CACNA1I, CALN1, CASKIN1, CASP8AP2, CAV1, CBL, CBX2, CCDC25, CCDC7, CCND1, CCPG1, CD2AP, CDADC1, CDC23, CDC42SE1, CDCP1, CDK4, CDV3, CELF2, CELSR2, CEP57, CHD5, CHD7, CHIC1, CHUK, CIT, CLTCL1, CMTM4, CNGB3, CNIH4, CNOT6L, COL19A1, COL4A1, COPS2, COPZ1, CPD, CPEB2, CPEB3, CPEB4, CPSF6, CREBRF, CRISPLD2, CRK, CSNK1G3, CTNNB1, CTTN, CUL3, CYP26B1, CYP4F22, CYTH3, DCP1A, DCUN1D3, DDX3X, DDX3Y, DDX42, DENND5A, DIAPH1, DICER1, DLC1, DLGAP2, DNAAF9, DNM3, DOCK3, DPYSL2, DRP2, DUSP11, DUSP28, EDAR, EFR3A, EGR3, EIF4A2, EIF4E3, EIF4H, ELOVL7, EN1, EN2, ENAH, ENPP1, EOGT, EPG5, EPHB1, ERC2, ERF, ERMP1, ESRRA, ETS1, EYA4, FAIM2, FAM110A, FAM13A, FAM216B, FAM219A, FAM3D, FAM43A, FAM8A1, FBLN2, FBXO21, FBXO30, FGF8, FGFR1, FIGNL2, FLCN, FLRT2, FMOD, FOSL2, FOXJ3, FZD10, G0S2, GAB2, GALNT13, GATAD2B, GCC2, GCM1, GFM1, GGA3, GNAI3, GNAZ, GPATCH8, GRB2, GRIA4, GRIK2, GRIK3, GRP, GRSF1, GTPBP4, HAP1, HDAC4, HDGF, HECTD1, HECTD4, HELZ, HIGD1A, HIVEP2, HMG20A, HMGA2, HMGB3, HNF4A, HNMT, HNRNPK, HOOK3, HSPA2, HSPG2, HTRA3, ICE1, IGF2BP1, IL1A, ILDR2, INSR, IPPK, ISL1, ITGA7, JAZF1, JCAD, JDP2, KATNBL1, KCMF1, KCNA6, KIAA1549, KIAA1549L, KIF1B, KIF21B, KIF5C, KLF9, KSR2, LAX1, LCOR, LDLRAD4, LGI2, LIN54, LMO4, LMO7, LPP, LRIG1, LRP1, LRP12, LRP1B, LRP6, MAF, MAF1, MAP1B, MAP2K1, MAP3K2, MAP3K7, MATCAP2, MAX, MBOAT2, MECP2, MED20, MEPCE, MEX3B, MEX3C, MEX3D, MFAP5, MGAT4A, MIDEAS, MIEF1, MIP, MIPOL1, MOB1B, MON2, MRAS, MRPL50, MRTFB, MRTO4, MTMR10, MTX3, MXD4, MXRA7, MYB, MYLK, MYO10, MYO1C, MYT1L, NAV2, NCOA3, NEMP1, NFAT5, NFATC1, NFIB, NPTX1, NR3C2, NRCAM, NTNG1, NUFIP1, NUFIP2, NYAP2, NYNRIN, OGT, ONECUT2, OSBPL11, OSBPL2, OXSR1, PABIR2, PAK2, PALM2AKAP2, PANK1, PAPPA, PAPSS2, PAQR3, PCDH19, PDAP1, PDE10A, PDE11A, PDE4D, PDGFB, PDGFD, PDIK1L, PDPK1, PDXDC1, PEAK1, PEG10, PEX13, PEX5L, PGR, PIK3R1, PIP4K2C, PIP4P2, PIP5K1A, PLAG1, PLAGL1, PLEKHH1, PLEKHH2, PLXDC1, PNPO, PNRC2, PODXL, POLQ, POU4F2, PPP1R12C, PPP1R16B, PPP1R3B, PPP3CA, PPP6C, PRDM15, PRDM4, PREB, PRICKLE4, PRKAR1A, PRKCE, PRKG1, PROCR, PRP4K, PRTG, PSAT1, PSMD5, PSMD9, PTBP3, PTCH1, PTGER3, PTMA, PTPN5, PTPRD, PTPRE, PURA, PURB, PXMP4, QKI, R3HDM2, RAB10, RAB11FIP1, RAB11FIP4, RAB11FIP5, RAB6A, RAPGEF5, RASGEF1B, RAVER1, RBBP6, RBL2, RBMS1, RBPMS2, RC3H1, RCOR1, RDH10, RDX, REEP1, REEP2, RETREG3, RFFL, RFX7, RIGI, RIMKLA, RMI1, RNASE4, RNF111, RNF125, RNF138, RNF38, RNF44, RNMT, RPF1, RPIA, RPS6KA3, RRM1, SAMD12, SARAF, SCARB2, SCN2B, SCP2, SEMA5A, SETD3, SHANK2, SHANK3, SHOC2, SLAIN2, SLC23A2, SLC25A12, SLC39A14, SLC71A2, SLC7A2, SLC9A9, SLITRK3, SMAD3, SMAD4, SMAD5, SMAD7, SMG7, SMPD3, SNAP25, SNN, SOBP, SOCS6, SORBS1, SORBS2, SP8, SPATA2, SPOPL, SPRED1, SPRY3, SPTBN1, SRP54, SRSF1, SSR1, ST8SIA1, STAC2, SYNPO2L, SYP, SYPL1, SYT11, TAB2, TACC1, TACC2, TANC2, TARDBP, TASOR2, TBC1D14, TBC1D20, TBC1D8, TDRKH, TENM2, TET2, TEX261, TFEC, TGFBR1, TGIF2, THRB, TLE4, TMEM121B, TMEM126B, TMEM135, TMEM154, TMEM203, TMEM242, TMEM25, TMEM255A, TMT1A, TNKS2, TNRC6B, TOX, TOX4, TP53AIP1, TRIM33, TRIP12, TSC1, TSTD2, TTLL7, TTYH3, TUBD1, TULP4, UBE2D1, UBE4B, UBR3, UBR5, UBTD2, UFM1, UNC13B, UQCC1, USO1, USP15, USP31, USP7, USP9X, USP9Y, VCF1, VPS13C, WASL, WDR82, WDR89, WEE1, WNT5A, XPNPEP3, XPO4, XPO7, YES1, YTHDF1, ZBTB14, ZBTB44, ZC3H6, ZC3H7A, ZCCHC3, ZCCHC4, ZFHX4, ZFPM2, ZMIZ1, ZMYM3, ZNF280C, ZNF609, ZNF622, ZNF697, ZNF831, ZNRF1, ZNRF3
